Paper: PMC11041752
Gene lists read by software from the paper's tables and supplementary files (Rummagene). Names were converted to human gene symbols, whatever the organism studied; row order is not kept.

Column: 10886_2024_1482_MOESM5_ESM.xlsx-Suppl_Table_S4_Predict_CYP_site-Supplemental_Table_S4_Computational_prediction_of_sites_of_hederagenin_modification_by_cytochrome_P450s
Genes (5): CYP1A2 CYP2C19 CYP3A4 CYP2D6 CYP2C9
